Source: Rummagene, which extracts columns of genes from supplementary tables. Genes are given as human symbols even where the study used another organism, and not in the table's order.

Genes (7): FAP MUC1 ERBB2 GPC3 KDR ROR1 EGFR
Column: v1.xml-Table_1-Target_Antigen

Paper: PMC5581988
